Paper: PMC4004598 (part 2 of 2)
Gene lists read by software from the paper's tables and supplementary files (Rummagene). Names were converted to human gene symbols, whatever the organism studied; row order is not kept.

Column: supp_E14-02-0733v1_mc-E14-02-0733-s01.xlsx-Suppl_Table_1B-Unnamed_18
Caption: Supplemental Materials
Genes (610): PLD1, AQP3, RFX3, COL8A2, TERB1, SLC1A1, BRICD5, GEM, MGAM, TMEM42, BYSL, NTN4, DDX43, NAT8, LRAT, STX5, TMEM267, C3orf52, MYBPHL, UPK1B, ZNF559, DHRS4L2, CACNG1, PIK3R2, SH3BGRL2, SLC41A2, TNMD, TMEM54, UBE2Q1, TMPRSS4, FAM9B, SMCO4, SLC13A3, ZNF440, AOC3, ITGAX, NINJ1, SLC6A12, FETUB, SFT2D2, LNX1, GPR108, KPNA6, CHST1, ADIPOQ, TMEM14B, TSPAN7, GLP1R, C12orf42, PSMA4, WDR7, NDC80, LGALS2, SYTL4, ARV1, CENPP, TESK1, ECD, CXCL14, CLN6, CCDC185, SLC47A1, SLC2A5, SLC30A3, JAGN1, SH3RF2, GJB2, KDM6A, AIG1, DPY19L3, GALNT2, CLDND2, AQP10, SPANXD, NCOA7, LPAR3, MMGT1, TMEM187, CTPS2, SIAH1, KCNK16, LMNB1, AGTRAP, EMD, IDO1, KANSL1, CNIH3, PLPPR2, FUNDC2, ARHGEF16, POLK, ZKSCAN1, ABCA9, TMEM60, NRM, CD47, IGFBP5, VKORC1L1, SLC26A3, MIA3, VAMP3, RANBP9, MCM5, SELENOK, ZBTB26, ITGAM, TCEA2, GOLM1, SLC30A2, SBDS, TNFRSF9, INHBC, CRY2, DERL2, CLEC4A, TNFRSF10C, TMEM38B, UNC50, ZNF99, TMEM74, LGALS9B, APPL1, MAP2K6, SKA2, UBE2Q2, TFRC, UBXN4, MAL, GIMAP1, TGIF1, ALG3, GAST, GIN1, ZNF69, RBFA, CDS2, NTAQ1, FXR2, MAL2, ADGRG7, KCNS2, RRM2B, CD81, TSNARE1, SCRG1, SFXN2, PGRMC1, TMEM43, USP16, FAM3A, VKORC1, PNLIPRP1, ZNF3, SYPL1, GOSR2, TRIM26, SLC25A10, OSTF1, ANXA6, OTUB2, ZNF300, CSGALNACT2, DAAM2, TRAM1L1, CYBC1, PLEKHO2, CNIH2, WASF1, CLDN4, COL26A1, ORMDL2, CLDN10, HTR2A, TAX1BP3, CGRRF1, DBNDD2, MMD, SERINC1, C10orf62, RAB3IL1, CCHCR1, EIF3G, RTN4, DEFB127, SLC35B2, KCNE1, PNKP, USP20, SERP2, BTN3A3, ZMYM6, PCOLCE, GYG1, TIMM50, MARVELD1, CD52, IFFO1, MIP, C3orf62, ATG2B, ZC2HC1C, TRAF3IP3, TUBA1B, SPANXC, VAMP1, TMEM243, SLC50A1, ELOA, RASGRP3, PARPBP, ACTN3, ATF7, GOLT1B, BNIP3L, CYSTM1, UBE2U, SLC30A8, HMOX1, SNAP47, NEU1, FXYD3, MEOX1, CD3E, TNF, SLC38A7, APOL2, NCAPG, CLDND1, PRKAR1A, TOR1B, KPNA2, ATP6V0C, SLK, EDDM3B, BET1, C20orf141, LRP6, KIF12, SEC22A, SYT6, LCP2, SLC35A1, SCAMP4, CETN3, NINJ2, JPH3, SLC61A1, TPMT, PTPN9, OSBPL8, CYB561D2, GRM2, DCBLD2, FCER1A, ABCA3, APOD, TPD52L2, TSPAN15, GJB5, SLC7A1, HACD2, TNFSF12, SLC2A3, JUN, SLC29A2, USE1, FAM90A1, CLCN7, TMEM222, ZNF569, TMEM252, HCK, ETS2, SLC35B1, ZNF25, RGS18, NALCN, SFXN5, CLCA4, TMPO, TMIE, LRRC19, ZNF490, ABI3, PCM1, SFTPC, SLC30A6, SCARA3, LMO4, AQP5, TP73, CCNG1, VAMP2, RHAG, TMEM41A, GYPA, CXCL16, TMEM218, RUSF1, NDRG4, DUS3L, ACAA1, ASPH, MGLL, STX12, SERPINE1, ITM2B, KPNA3, SYT11, ATP6V0B, LNPEP, PLCB4, RTN1, STX10, TMEM106A, ROGDI, GPR25, EXTL3, ZNF329, SPANXA1, CNIH4, UPK2, LAT, RNF139, RPRM, ZBED4, R3HDM2, DNAJC30, APMAP, NIPAL3, REEP6, MAPK8, ORMDL1, CYBRD1, RTP3, TMEM86B, CFHR5, FHIP2A, LMBR1, PMP22, MX2, SLC27A3, PGAP2, TDO2, NSG1, LIMS2, WFDC2, DOLK, COMT, KPNA4, KIF5B, CREB3, PLCXD1, GML, ZCCHC7, ARL6IP1, TMEM176A, KCNK1, MS4A1, TOR1AIP1, PLLP, SMARCA2, CD302, PLPP4, STX4, LAMB1, CD68, LMNB2, SYCE1, ZNF564, SEC61G, TTPA, PKD2, THADA, USP15, FASTKD3, STX7, VAMP5, SLC35E4, SNORC, MMD2, HACD1, ACTN2, STAC2, MORF4L1, KIAA0825, TMEM140, BNIP2, NKG7, YIPF1, SMAGP, FCER1G, TMEM100, AGPAT4, FAXDC2, PRNP, SH2D1B, TSPAN33, MAPRE2, MUTYH, ENTPD3, ZDHHC24, TMEM201, TMEM65, LMNA, EXOC8, TRMT2B, SLU7, BROX, ORMDL3, DDX24, ZNF566, SLC35B4, SPN, ATAD2, IMPG1, SLC35A4, ZNF439, MRAP2, SLC35E3, TCEANC, KTN1, GYPB, PLP2, GPKOW, AQP1, LRP10, C1QTNF1, TMEM109, KASH5, PAQR5, TMEM208, LEPROTL1, TMEM11, VAMP4, KPNA1, FXYD6, C11orf24, SPANXA2, FAABTP, ZNF19, F2RL1, NLE1, VMA12, BCL2L2, C5, FARS2, RHPN1, INSIG2, CYB561A3, TMEM128, IZUMO2, TMEM86A, COX14, SLC37A4, ARLN, DMTN, CD72, DERL1, ACOT7, MALL, STX8, TRIM39, B4GALNT2, CLEC1A, TSGA10, MTHFD2, RBM10, LAPTM5, GJB1, APOA2, PRELID3A, COL11A1, SERP1, MGST3, ROM1, TMEM107, PPFIA1, KDM1A, TAP1, CCDC120, TMEM51, NAIF1, VTI1B, HMOX2, SACM1L, SYNGR1, FAM3C, CPNE3, TECR, PEX16, SYS1, SCARB2, ZNF444, TMEM120B, SLC19A3, CMTM5, SCN1B, TMEM230, YIPF6, FATE1, AKAP8L, CYB5B, BNIP3, CMTM3, SLN, ENTPD1, MYADM, MEOX2, ZDHHC15, THBD, ATP6AP2, RTN3, FAIM, ZNF20, CARNMT1, TSPAN2, USP2, RMDN2, SPG21, RTP2, BTN2A2, RABAC1, VPS39, IFT56, TUBA1C, TMEM234, CACNG7, TYRO3, ADAM2, LCA5, FDFT1, NOL10, VSTM1, PLP1, STX6, ADGRE2, SLC67A1, CLPB, PIAS2, IFIT2, TTL, NAPB, EHHADH, GOPC, ISX, CYB561, STARD3, MYOT, TSPO, LHFPL5, RRM1, FAM161A, KRT6C, SMIM11, KLHL40, PERM1, CARD9, PLN, YIF1B, BTG3, NUP62, KCNK13, STRN, SMAD1, SENP2, KANK2, ZNF138, KRT6A, BIK, APOC3, TMEM14A, NAB2, UNC45A, TMEM203, GIMAP5, PCNA, TMEM14C, SPIRE1, SGMS2, LVRN, PTER, CTSA, LIX1, ZSCAN12, ALG8, MFAP1, TMEM115, TECTB, TM4SF20, PDE6D, PRPF3, ERG28, PSG9, RAC1, RAB10, RAB30, SEC22B, ASGR1, UBQLNL, ADAM33, CWF19L2, CMTM7, VMP1, OTULINL, SPANXB1, FA2H, STX3, KLHL42, KAT5

Column: supp_E14-02-0733v1_mc-E14-02-0733-s01.xlsx-Suppl_Table_1C-Supplemental_Table_1C; supp_E14-02-0733v1_mc-E14-02-0733-s01.xlsx-Suppl_Table_1D-Supplemental_Table_1D
Caption: Supplemental Materials
Genes (420): FXYD3, STX8, PLP2, SLC26A3, RMDN2, ABCA9, TCEA2, BTN3A3, AQP1, KCNK1, FETUB, FAIM, NIPAL3, TMPRSS4, FCER1G, WFDC2, LVRN, VAMP3, GPKOW, CLDND1, C1QTNF1, MORF4L1, C3orf62, SH3RF2, TMEM201, UBQLNL, HMOX2, LIX1, SLC30A2, YIF1B, TMEM107, TM4SF20, TMEM203, HMOX1, ZNF490, MALL, LAT, SFT2D2, UPK1B, OSBPL8, RHPN1, TMEM86A, LEPROTL1, UNC45A, DMTN, CSGALNACT2, RASGRP3, SYT6, FXYD6, TMEM74, SEC22A, CMTM3, KCNK13, CHST1, VTI1B, LMNA, LMBR1, CPNE3, PNLIPRP1, BTN2A2, TRMT2B, TAX1BP3, GJB5, ARHGEF16, KIF12, MMD2, ZDHHC15, PIK3R2, TMEM14A, MMGT1, CD302, TSPAN2, CNIH3, SLU7, ZNF440, CYBRD1, CENPP, CLDN10, ADAM2, ITGAM, VKORC1, UBE2Q2, MAPRE2, SEC22B, MEOX2, STX5, RRM1, GRM2, VMP1, TRIM26, NDC80, BNIP2, FAXDC2, KDM6A, ADGRE2, SPANXD, DHRS4L2, ZNF439, GJB2, DAAM2, ZNF569, SMCO4, TMEM115, PAQR5, SPN, FHIP2A, GOLT1B, SLC13A3, ZC2HC1C, HACD1, ZNF25, VAMP1, LIMS2, SLC35B2, TFRC, MGLL, TMEM14B, RGS18, APOL2, MARVELD1, COL11A1, CTPS2, PTPN9, TIMM50, ASGR1, SLC35B4, THBD, TMPO, DERL1, SFXN5, TMEM41A, CLCA4, DDX43, EIF3G, ATP6V0B, DDX24, TMEM43, TMEM252, FAM161A, MEOX1, IZUMO2, SLC7A1, CLDND2, TNFSF12, FAM9B, BET1, KRT6A, PLPP4, CFHR5, CMTM7, ADAM33, CD72, TMEM51, TMEM218, DBNDD2, JAGN1, SGMS2, ADGRG7, SBDS, JPH3, COL26A1, SNORC, SACM1L, CGRRF1, FATE1, TAP1, INSIG2, BYSL, ZNF69, SLC27A3, ENTPD3, PCOLCE, STX3, TMEM106A, RABAC1, SPANXC, NTAQ1, MAL2, KPNA4, SMAD1, JUN, UBXN4, PLCB4, TRAM1L1, GIN1, NTN4, SMIM11, SLC61A1, TSPAN33, ZNF3, TNF, VSTM1, PMP22, LMNB2, ORMDL1, NAB2, NINJ2, UNC50, STX7, VKORC1L1, LNX1, GPR25, SIAH1, C11orf24, AGTRAP, AQP3, CLCN7, SENP2, DEFB127, TMEM208, ZNF19, LAMB1, TUBA1B, USP2, TMEM60, COL8A2, ARL6IP1, CLEC1A, TMEM230, LRP10, HCK, LCP2, C3orf52, SFTPC, SYPL1, IGFBP5, ZNF559, TMEM128, STX12, ZNF138, SLC30A8, MCM5, TSGA10, KPNA6, DERL2, MAL, REEP6, GEM, IFFO1, RTP3, RTN4, MFAP1, APOA2, NDRG4, TMEM234, RUSF1, CARD9, PKD2, PRNP, ANXA6, TMEM54, OTUB2, ARLN, SH3BGRL2, KANSL1, MIP, LPAR3, R3HDM2, USE1, NKG7, SCARA3, MYOT, TNFRSF10C, FAM3C, TSNARE1, FCER1A, C20orf141, USP20, CDS2, PRELID3A, ALG8, VMA12, BCL2L2, SLC2A3, SERP1, GPR108, DNAJC30, TMEM140, CCDC120, ELOA, KANK2, SLC38A7, MUTYH, F2RL1, RNF139, CYB5B, CLEC4A, CREB3, ACOT7, BNIP3, KCNE1, EDDM3B, STX4, ALG3, PLD1, IFIT2, ZDHHC24, APMAP, COX14, STX6, CD52, ATP6V0C, LCA5, C5, SERPINE1, SCARB2, MGST3, UBE2Q1, YIPF6, CYB561D2, SELENOK, WASF1, TMEM42, CRY2, APOD, MTHFD2, SLC50A1, AKAP8L, CACNG1, PIAS2, RTN1, LRAT, AQP10, TOR1AIP1, GALNT2, DOLK, TDO2, CXCL16, SYNGR1, IMPG1, AIG1, SCN1B, SERINC1, USP15, SLC30A3, PLP1, KCNS2, MS4A1, RTN3, YIPF1, TMEM243, SLC35A1, SLC1A1, SYCE1, CWF19L2, ITM2B, CXCL14, ZSCAN12, ATAD2, EXOC8, CTSA, TRIM39, DUS3L, TMEM267, SLN, USP16, NOL10, CLN6, CD81, PNKP, RHAG, TMEM187, SERP2, CMTM5, FDFT1, KPNA3, ERG28, STARD3, CD68, SPG21, NALCN, RPRM, CCNG1, TMEM109, NCAPG, RANBP9, TMEM11, LMNB1, CYBC1, ZMYM6, ORMDL3, VAMP2, PLN, KPNA1, STAC2, PERM1, VAMP4, EHHADH, PARPBP, TMEM65, PLLP, NAT8, CNIH4, TMEM222, TSPAN7, SLC35A4, TGIF1, TMEM14C, BNIP3L, LHFPL5, PCNA, SLC41A2, SLC2A5, CYB561, TNMD, KASH5, C10orf62, TCEANC, MYADM, GOSR2, NINJ1, AOC3, CETN3, APPL1, OSTF1, NEU1, TMEM120B, FA2H, BRICD5, VAMP5

Column: supp_E14-02-0733v1_mc-E14-02-0733-s01.xlsx-Suppl_Table_1D-Unnamed_3
Caption: Supplemental Materials
Genes (332): VAMP4, FCER1G, TMEM140, CRY2, PERM1, LMNB2, ANXA6, NEU1, AIG1, YIPF6, ADGRE2, UBE2Q1, SPG21, SEC22A, RUSF1, CD81, TMEM109, ADGRG7, BNIP2, CNIH3, KCNK1, TMEM208, PAQR5, VAMP1, CENPP, KPNA4, TMEM43, CMTM3, STX3, TMEM120B, DEFB127, MUTYH, CLCA4, DDX43, ORMDL1, SLC1A1, LMNA, SYPL1, FDFT1, CYBC1, TMEM230, BCL2L2, CSGALNACT2, EIF3G, TSPAN7, LMNB1, PLLP, TMEM74, SLN, RABAC1, STX7, CREB3, LMBR1, UPK1B, TSNARE1, ZNF138, BTN2A2, MAPRE2, CYB561D2, MCM5, HMOX1, PNKP, ZNF69, IZUMO2, RPRM, MALL, NAT8, GJB2, SH3RF2, PRNP, TMEM54, TRAM1L1, TMEM51, CD52, SPN, EDDM3B, SLC2A5, SLC13A3, ERG28, SPANXC, STX5, SERPINE1, TMEM60, ARLN, SMCO4, PMP22, IFFO1, ATP6V0C, ACOT7, OSTF1, ADAM33, ARL6IP1, BNIP3, C20orf141, SIAH1, CMTM7, FAXDC2, CFHR5, GIN1, LRP10, TMEM201, CLDND2, CETN3, VTI1B, SLC35B2, TMEM11, TDO2, LCP2, CLCN7, CMTM5, TMEM14C, ZNF25, SLC38A7, DUS3L, KCNK13, APOL2, CTSA, CYB5B, APOA2, NIPAL3, CYB561, MS4A1, GOLT1B, ZC2HC1C, ENTPD3, MARVELD1, THBD, CCDC120, VMP1, PIK3R2, STARD3, VKORC1, C1QTNF1, VAMP2, MAL, LAMB1, AOC3, TMPRSS4, TSPAN2, ITM2B, MTHFD2, OSBPL8, DNAJC30, GPR25, BYSL, STX4, TMEM222, HACD1, TRIM26, SGMS2, KRT6A, GPR108, SLC30A3, AQP3, TM4SF20, YIPF1, TNF, PKD2, DERL1, ABCA9, HCK, PLPP4, PCNA, NTAQ1, CHST1, RTN3, RGS18, TMEM41A, C5, TFRC, TMEM267, MFAP1, VMA12, FA2H, SBDS, HMOX2, ZMYM6, SERP1, FCER1A, BNIP3L, TMPO, FAM3C, VAMP5, TAP1, TNFRSF10C, TMEM234, CLN6, TMEM14B, SYT6, USE1, APOD, GRM2, NAB2, CDS2, SLU7, SPANXD, KPNA3, CLEC4A, ZDHHC15, FXYD6, SMAD1, STX12, SLC35A1, MGLL, TNFSF12, ALG3, STX8, PLP2, CWF19L2, ZNF490, UBQLNL, TOR1AIP1, CYBRD1, DBNDD2, FXYD3, KASH5, ZNF439, TRIM39, KPNA1, VAMP3, UNC50, SCARB2, MIP, ALG8, LHFPL5, IGFBP5, WFDC2, FETUB, LVRN, TMEM218, TCEA2, UNC45A, SLC7A1, TNMD, INSIG2, RTN4, PNLIPRP1, SLC41A2, ITGAM, ARHGEF16, F2RL1, CLDN10, CCNG1, TSPAN33, TMEM243, AGTRAP, KPNA6, ZNF3, TMEM42, AQP1, FAIM, PARPBP, SLC30A2, SELENOK, IFIT2, SLC35A4, GOSR2, C11orf24, REEP6, SNORC, LPAR3, SYCE1, PRELID3A, ZSCAN12, CXCL14, RHAG, KIF12, SCARA3, C3orf52, FAM9B, RANBP9, GALNT2, SEC22B, SERP2, TSGA10, TMEM65, LIMS2, CACNG1, SLC61A1, USP2, NALCN, PIAS2, MORF4L1, LAT, SLC30A8, CXCL16, NINJ2, AQP10, ASGR1, SACM1L, LEPROTL1, JAGN1, ELOA, DDX24, SMIM11, ZNF440, CLEC1A, PLP1, TMEM203, TMEM86A, CD72, SYNGR1, COX14, ORMDL3, SFTPC, TCEANC, MMD2, SLC35B4, FAM161A, SFT2D2, RTN1, GJB5, ZDHHC24, TMEM107, COL8A2, BRICD5, VSTM1, NKG7, TMEM128, SENP2, STAC2, MGST3, MEOX1, DERL2, ZNF569, STX6, FATE1, TMEM14A, PTPN9, MYADM, RMDN2, USP20

Column: supp_E14-02-0733v1_mc-E14-02-0733-s01.xlsx-Suppl_Table_1D-Unnamed_5
Caption: Supplemental Materials
Genes (58): KPNA1, OSBPL8, OSTF1, GIN1, RTN1, ZNF569, RTN4, RGS18, KPNA3, KASH5, ZNF490, DERL1, IFFO1, ZNF25, TMPO, RABAC1, SPANXC, C20orf141, DERL2, PNKP, PIAS2, TSGA10, PCNA, KRT6A, KPNA6, REEP6, MEOX1, CCDC120, CCNG1, LCP2, FAM9B, ABCA9, ZNF3, SLU7, PIK3R2, UNC45A, RTN3, IFIT2, KIF12, PARPBP, SYCE1, ARHGEF16, ANXA6, ARL6IP1, ZSCAN12, CREB3, PKD2, LMNB2, CETN3, EIF3G, SYT6, TM4SF20, STAC2, MAPRE2, USP2, FCER1A, DDX43, ZNF138

Column: supp_E14-02-0733v1_mc-E14-02-0733-s01.xlsx-Suppl_Table_1D-Unnamed_7
Caption: Supplemental Materials
Genes (223): PLLP, CACNG1, YIPF6, SLC13A3, SLC2A5, LAT, SLN, DNAJC30, STX5, ATP6V0C, NALCN, TMEM43, RPRM, MCM5, ORMDL1, CLEC4A, ITM2B, MGST3, VAMP2, VSTM1, DUS3L, SLC7A1, FDFT1, USP20, LAMB1, TMEM42, TSNARE1, GJB2, VTI1B, RMDN2, C11orf24, NIPAL3, MUTYH, ITGAM, VAMP4, ZDHHC15, TMEM86A, IZUMO2, CMTM7, SERPINE1, APOD, TMEM128, COL8A2, SERP2, LEPROTL1, SEC22B, BNIP3, VAMP3, TMEM203, CD81, TSPAN33, SMIM11, STARD3, CLN6, CD52, ADGRG7, TMEM140, SYNGR1, ENTPD3, CFHR5, FXYD3, SH3RF2, TMEM14C, USE1, MFAP1, SLC35B4, STX6, TNFSF12, TNF, TMEM109, WFDC2, JAGN1, AOC3, PLP1, FAM3C, TFRC, CXCL14, BNIP3L, HMOX1, ALG8, BRICD5, MIP, TMEM65, APOL2, SLC38A7, MMD2, PERM1, FCER1G, SFTPC, TMEM14B, FATE1, TRIM26, ARLN, LRP10, GPR108, TMEM107, TMEM14A, ORMDL3, CLCN7, TMEM51, UPK1B, TRAM1L1, TMEM234, NINJ2, MARVELD1, GOLT1B, SCARA3, EDDM3B, CRY2, SLC35B2, CYB561D2, VAMP5, CNIH3, PLP2, THBD, MS4A1, CSGALNACT2, PMP22, SNORC, APOA2, ADGRE2, AQP1, LPAR3, TMEM230, CXCL16, STX3, VAMP1, CYB561, KCNK13, SLC1A1, CTSA, KPNA4, NAB2, SLC35A4, CLCA4, SLC61A1, SLC30A2, BCL2L2, KCNK1, CLDND2, SLC41A2, NEU1, TAP1, CLDN10, NAT8, INSIG2, TMPRSS4, TMEM11, C3orf52, SERP1, IGFBP5, STX8, SFT2D2, C5, STX4, FAM161A, SACM1L, RHAG, PLPP4, SGMS2, PTPN9, STX7, TSPAN7, TNFRSF10C, CYBRD1, FA2H, YIPF1, SCARB2, ERG28, DBNDD2, STX12, MAL, CLEC1A, GJB5, SPG21, SLC35A1, PRELID3A, SPN, VKORC1, SLC30A3, TMEM41A, RUSF1, ASGR1, FXYD6, TMEM60, AIG1, CYB5B, SELENOK, DEFB127, ADAM33, TSPAN2, NKG7, HACD1, ZMYM6, VMP1, GPR25, AQP3, SMCO4, TMEM243, TMEM120B, FAXDC2, MGLL, UNC50, TMEM54, TMEM222, HMOX2, TMEM218, TMEM267, GALNT2, ZDHHC24, LHFPL5, CYBC1, TNMD, BTN2A2, ALG3, SYPL1, PAQR5, AQP10, F2RL1, CD72, HCK, CHST1, FETUB

Column: supp_E14-02-0733v1_mc-E14-02-0733-s01.xlsx-Suppl_Table_1D-Unnamed_9
Caption: Supplemental Materials
Genes (51): C1QTNF1, DDX24, MORF4L1, SLC30A8, MTHFD2, SBDS, SEC22A, UBQLNL, SPANXD, TRIM39, UBE2Q1, AGTRAP, LIMS2, CDS2, LMBR1, LMNB1, CMTM5, ACOT7, ZNF69, SMAD1, MALL, MYADM, PNLIPRP1, TMEM208, PRNP, GOSR2, TCEANC, TCEA2, TMEM201, VMA12, ELOA, TMEM74, NTAQ1, FAIM, TOR1AIP1, ZNF439, RANBP9, CENPP, ZC2HC1C, ZNF440, CWF19L2, LMNA, SENP2, SIAH1, BYSL, COX14, BNIP2, TDO2, CMTM3, GRM2, LVRN

Column: supp_E14-02-0733v1_mc-E14-02-0733-s01.xlsx-Suppl_Table_2-Unnamed_5
Caption: Supplemental Materials
Genes (159): CYBRD1, SEC22B, CD72, CMTM5, AOC3, FAM9B, UNC50, AGTRAP, BNIP2, ZNF569, TSGA10, CD52, SPANXC, F2RL1, ERG28, ALG3, TMEM74, DERL1, FETUB, RTN4, CYB561, SACM1L, CENPP, TMEM14A, ABCA9, VAMP1, KPNA4, TOR1AIP1, MAPRE2, FA2H, FDFT1, VMA12, SIAH1, TMEM14C, LCP2, ELOA, SLC35B4, NTAQ1, SEC22A, GALNT2, ZNF25, MALL, ZNF439, C1QTNF1, PIK3R2, MS4A1, CWF19L2, SPANXD, ZNF490, TCEA2, IFIT2, RTN3, STAC2, TM4SF20, TNMD, TCEANC, PKD2, EIF3G, NAB2, PLP2, LVRN, TMEM222, CREB3, MGST3, FAM3C, PNLIPRP1, ADAM33, TMEM41A, ZNF3, MYADM, TMEM109, SLC61A1, TDO2, TMEM208, ZDHHC24, SCARA3, MTHFD2, TMEM120B, MMD2, ZC2HC1C, BYSL, CCNG1, SLC41A2, HMOX2, HMOX1, SMAD1, STX4, PRNP, ACOT7, JAGN1, KRT6A, TFRC, BNIP3L, FXYD6, ORMDL3, DDX43, CHST1, ANXA6, CNIH3, VAMP2, COX14, USP2, LEPROTL1, ZNF138, ZNF69, FAIM, MORF4L1, PARPBP, TMPRSS4, SLU7, TRIM39, LIMS2, TMEM43, GOSR2, SLC30A8, STX5, IZUMO2, SENP2, LAMB1, CXCL14, UBQLNL, SBDS, AQP1, DUS3L, CETN3, ZSCAN12, TMEM201, BNIP3, DDX24, STX12, PERM1, SLC35A4, GJB5, CYBC1, SYCE1, LMBR1, RPRM, GJB2, STARD3, SGMS2, YIPF1, MCM5, SLC30A2, ZNF440, TMPO, GIN1, SCARB2, RGS18, LMNA, FCER1A, HCK, GRM2, KIF12, LMNB2, PNKP, CMTM3, LMNB1, ARHGEF16, ATP6V0C
